Paper: PMC11679641
Source: Rummagene, which extracts columns of genes from supplementary tables. Genes are given as human symbols even where the study used another organism, and not in the table's order.

Column: ijms-25-13501.nxml-Table_1-Interleukin_Gene; ijms-25-13501.nxml-Table_2-Interleukin_Gene
Genes (5): IL15, IL1B, IL6, IL10, IL18
